Source: Rummagene, which extracts columns of genes from supplementary tables. Genes are given as human symbols even where the study used another organism, and not in the table's order.

Genes (147): ACTN1, ADAMTS9, ADORA1, AGR2, AHR, ALDH1A1, ALDH1A3, ANGPTL1, ANO5, APOE, AVPR1A, BHLHE40, BMP2, CA12, CALCA, CAPN3, CBLN1, CCL21, CCND1, CD109, CD55, CDH16, CDH2, CDH3, CDKN1A, CFI, CLDN1, COL13A1, COL4A1, COL8A2, CPNE4, CRLF1, CRYAB, CTH, CTTNBP2, CXCL8, CYP1B1, DIRAS2, DLG2, DPP4, DPP6, DUSP5, ENPEP, ESRRG, F5, FABP4, FAM20A, FAM81B, FAS, FGF13, FJX1, FLNA, FLRT3, FMOD, FN1, FNDC4, FOS, GABRB2, GDF10, GLIS3, GNAI1, GNAL, HGD, ICAM1, ID1, IGF2BP2, IGSF1, IL33, IRS1, ITGA2, ITGA3, ITPR1, JUN, KCNJ2, KCNN4, KIT, KL, KRT14, LAMB3, LCN2, LGALS3, LPL, LRG1, LRRK2, MCAM, MET, MMP7, MMRN1, MUC1, MYH10, MYOC, NOX4, NRCAM, NRIP1, NT5E, OPCML, PAX8, PCSK2, PDZRN4, PLAG1, PLAU, PLAUR, PPARGC1A, PROM1, PROX1, PTPRG, RAB27A, RELN, RSPO3, RXRG, RYR1, RYR2, S100A4, SCG5, SDC2, SDC4, SERPINA1, SFN, SH3GL2, SH3RF1, SHISA6, SLC4A4, SLPI, SMOC2, SOD3, SORBS2, SOSTDC1, SPOCK1, SPRY1, SPX, ST6GALNAC2, STMN2, SYTL1, TFPI, TGFBI, TGFBR1, TGFBR3, THRSP, TIMP1, TLR2, TMPRSS4, TNFRSF11B, TNFSF15, TNFSF4, TSLP, UGT8, WFS1
Column: 12672_2025_2137_MOESM2_ESM.xlsx-Sheet1-Additional_file_2_The_result_of_protein-protein_interaction_network_analysis_of_the_differentially_expressed_genes

Genes (15): APLNR, ARHGAP24, CPNE4, ELAPOR1, GJC1, GPR83, KLHL4, MYOC, NOL4, PRIMA1, RSPO3, SCN3A, SOX4, TCEAL2, TMEM220
Column: 12672_2025_2137_MOESM3_ESM.xlsx-Sheet1-Additional_file_3_The_result_of_Least_Absolute_Shrinkage_and_Selection_Operator_analysis

Genes (627): ABR, ABTB3, ACTN1, ADGRF5, ADGRL4, ADH1B, ADM, AGR2, AGR3, AHNAK2, AHR, AIF1L, AKAP12, AKR1C3, ALDH1A1, ALDH1A3, ALOX15B, AMIGO2, ANGPTL1, ANO5, ANXA9, AOX1, APLNR, APOC1, APOD, APOE, AQP1, ARHGAP24, ARHGAP36, ARHGDIB, ARSJ, ART4, ASGR1, ASPNAT, ASXL3, ATP2C2, ATP6V0E2, AVPR1A, B3GALT2, BBOX1, BCHE, BEX1, BHLHE40, BID, BMAL1, BMP2, BMP8A, C19orf33, C2CD4A, C8orf88, CA12, CA2, CALCA, CAMK2N1, CAPN3, CAPSL, CAVIN2, CBLN1, CCDC110, CCDC146, CCDC85A, CCL21, CCL28, CCN1, CCND1, CD109, CD1A, CD55, CD93, CDADC1, CDC42EP3, CDH16, CDH2, CDH3, CDH6, CDKN1A, CDKN2B, CEACAM6, CFAP126, CFD, CFI, CHCHD10, CHI3L1, CHRDL1, CHST2, CITED1, CITED2, CKB, CLCNKB, CLDN1, CLDN10, CLDN16, CLDN8, CLUL1, CNTN3, COBL, COL10A1, COL13A1, COL15A1, COL23A1, COL4A1, COL4A2, COL8A2, COL9A3, COMP, CORO1C, CORO2A, CPNE4, CPXM1, CRABP1, CRLF1, CRYAB, CRYBG3, CSGALNACT1, CST6, CTH, CTSC, CTSH, CTTNBP2, CUX2, CWH43, CXCL14, CXCL8, CYBRD1, CYP1B1, DAPL1, DCSTAMP, DDB2, DDIT4, DDX25, DEPTOR, DGKI, DIO1, DIO2, DIRAS2, DIRAS3, DLG2, DNAI7, DPP4, DPP6, DPT, DPY19L2, DRAM1, DTX4, DUSP4, DUSP5, DUSP6, DYNLRB2, ECM1, EDN3, EFEMP1, EFHD2, EGR2, ELAPOR1, ELMO1, ELOVL6, EMILIN2, EMP3, ENC1, ENPEP, ENPP1, ENTPD1, ENTREP2, EPHB1, EPS8, ERFE, ERO1B, ESM1, ESRRG, ETHE1, ETV4, ETV5, EVA1A, EYA2, F5, FABP4, FAM167A, FAM20A, FAM3B, FAM81B, FAS, FAXC, FBLN5, FBLN7, FBXO15, FCGBP, FGF13, FGL2, FHDC1, FHL1, FHOD1, FIBIN, FJX1, FLNA, FLRT1, FLRT3, FMOD, FN1, FNDC4, FOLR1, FOS, FOSB, FOXQ1, FREM2, FRMD3, FRMD5, FXYD5, FXYD6, G0S2, GABBR2, GABRB2, GALE, GALNT7, GBP3, GDF10, GGCT, GHR, GJB6, GJC1, GLDC, GLDN, GLIS3, GLT1D1, GLT8D2, GNA14, GNAI1, GNAL, GOLT1A, GPM6A, GPR83, GRAMD2A, GRB14, GSTM3, GUCY1B1, HAS2, HBB, HES4, HES6, HEY2, HGD, HMGA2, HMGCR, HRH1, HS6ST2, HSD11B2, HSD17B6, ICAM1, ICAM4, ID1, ID3, IER5, IER5L, IFT70A, IFTAP, IGF2BP2, IGFBP6, IGFBPL1, IGSF1, IGSF10, IL1RAP, IL33, IMPA2, INAVA, IP6K3, IPCEF1, IRS1, IRX3, ITGA2, ITGA3, ITPR1, JUN, KBTBD11, KCNIP4, KCNJ13, KCNJ2, KCNK2, KCNN4, KCTD16, KDELR3, KHDRBS2, KISS1R, KIT, KL, KLHDC8A, KLHL4, KLK10, KRT14, KRT15, KRT80, LAMB3, LAMP5, LCN2, LDLRAD3, LEMD1, LGALS1, LGALS3, LIFR, LINGO2, LIPH, LIX1, LMOD1, LPAR5, LPL, LRG1, LRP1B, LRP2BP, LRP4, LRP8, LRRC2, LRRK2, LRRN1, LRRN3, LRRN4CL, LTBP1, LURAP1L, LY6E, LYVE1, MAMDC2, MAMLD1, MAN1C1, MAP4K4, MCAM, MDH1B, MDK, MET, MFAP2, MFAP4, MFAP5, MFGE8, MIOX, MISO1, MLF1, MLLT11, MMP7, MMRN1, MPPED2, MPZL2, MRC2, MRO, MT1F, MT1H, MT1M, MTMR11, MUC1, MVP, MXRA8, MYEF2, MYH10, MYOC, MYZAP, NAB2, NEB, NEBL, NELL2, NEURL1B, NFE2L3, NGEF, NICOL1, NMU, NOD1, NOL4, NOX4, NPC2, NPDC1, NPY1R, NRCAM, NRIP1, NT5E, NTS, NUPR1, OCA2, ODAM, OGDHL, OGN, OMD, OPCML, OSCP1, OSR1, OTOS, PAIP2B, PAPSS2, PASK, PAX8, PAX9, PBX4, PCDH17, PCOLCE2, PCP4, PCSK1N, PCSK2, PCSK5, PDE10A, PDLIM3, PDLIM4, PDZK1IP1, PDZRN4, PEG3, PELI1, PGAP4, PHEX, PHLDA3, PKHD1L1, PKNOX2, PLA2G7, PLA2R1, PLAAT1, PLAG1, PLAU, PLAUR, PLD3, PLEKHG1, PLK2, PLLP, PLP2, PLPP2, PLSCR4, PLXNC1, PMEPA1, PNP, POLI, POPDC3, POR, PPARGC1A, PRAG1, PRDM16, PRICKLE1, PRIMA1, PRKCQ, PRKX, PROM1, PROS1, PROX1, PRR15, PRR15L, PRSS2, PRSS23, PRTG, PRUNE1, PSD3, PTCHD4, PTP4A3, PTPN4, PTPRG, PTX3, PWWP3B, PXDN, QPCT, RAB27A, RAP1GAP, RASD2, RASSF6, RASSF9, RELN, RGS17, RGS8, RILPL1, RIOX2, RNF150, RNF24, ROR1, ROR2, RPS6KA6, RSPO3, RXRG, RYR1, RYR2, S100A11, S100A4, SBSPON, SCARA5, SCEL, SCG5, SCGB2A1, SCN1B, SCN3A, SCN3B, SCNN1B, SCUBE3, SDC2, SDC4, SDK1, SEMA3D, SERPINA1, SERTM1, SFN, SFTPB, SGCD, SGPP2, SH3BGR, SH3GL2, SH3RF1, SHANK2, SHISA6, SHROOM4, SIGLEC15, SIPA1L2, SLC16A2, SLC1A1, SLC24A3, SLC25A15, SLC25A33, SLC26A7, SLC27A6, SLC34A2, SLC35F2, SLC43A3, SLC4A4, SLIT1, SLITRK5, SLPI, SMAD9, SMOC2, SOD3, SORBS2, SORD, SOSTDC1, SOX4, SPATA17, SPATA18, SPOCK1, SPOCK2, SPRY1, SPRY4, SPX, ST6GALNAC2, ST6GALNAC5, STEAP2, STEAP4, STING1, STK32A, STMN2, STON2, STXBP5L, SULT1C2, SYBU, SYNC, SYNDIG1, SYNM, SYTL1, SYTL5, TAFA2, TBC1D2, TBC1D4, TBX22, TC2N, TCEAL2, TCEAL7, TCF7L1, TCIM, TDRD9, TENM1, TESC, TFCP2L1, TFF3, TFPI, TGFA, TGFB1I1, TGFBI, TGFBR1, TGFBR3, THRSP, THSD7A, TIAM1, TIMP1, TLR2, TMC6, TMEM100, TMEM139, TMEM154, TMEM163, TMEM170B, TMEM171, TMEM178A, TMEM200A, TMEM220, TMEM255A, TMEM71, TMPRSS4, TMT1B, TNC, TNFRSF10B, TNFRSF10C, TNFRSF11B, TNFRSF12A, TNFRSF21, TNFSF15, TNFSF4, TNIK, TOB1, TOP6BL, TPO, TRAPPC6A, TREM1, TRIM22, TRIM36, TRIM58, TRPC5, TSHZ3, TSLP, TSPAN1, TSPAN5, TSPAN7, TSPAN8, TUSC3, TXNL1, UBE2QL1, UGT2B28, UGT8, ULBP2, UNC5CL, UPP1, USP18, USP51, VLDLR, WASF3, WDR72, WFS1, WIF1, WSCD2, XPR1, ZCCHC12, ZFPM2, ZMAT3, ZMAT4, ZNF132, ZNF536, ZNF658
Column: 12672_2025_2137_MOESM4_ESM.xlsx-Sheet1-Additional_file_4_The_result_of_Support_Vector_Machine_Recursive_Feature_Elimination_analysis

Genes (56): ABTB3, ADH1B, AOX1, ATP6V0E2, AVPR1A, CA2, CAPSL, CDKN2B, CFD, COL13A1, CRABP1, CSGALNACT1, DCSTAMP, DGKI, DIO1, DNAI7, DPP4, DUSP5, DYNLRB2, ELMO1, ENC1, EPS8, GBP3, GJC1, GOLT1A, KLHDC8A, KLHL4, KRT14, LAMB3, MAMLD1, MAP4K4, MISO1, MMP7, MPZL2, NOL4, OCA2, OGN, PCDH17, PHLDA3, PTP4A3, PXDN, RNF24, SCNN1B, SDK1, SH3BGR, SLC16A2, TBX22, TCEAL2, TMEM200A, TNFRSF12A, TNFSF4, TOP6BL, TUSC3, UBE2QL1, USP18, WFS1
Column: 12672_2025_2137_MOESM5_ESM.xlsx-Sheet1-Additional_file_5_The_result_of_Random_Forest_analysis

Paper: PMC11914436
